Source: Rummagene, which extracts columns of genes from supplementary tables. Genes are given as human symbols even where the study used another organism, and not in the table's order.

Genes (10): KRT5, KRT1, UBA7, DIO2, ACKR2, DIO3, KRT7, KRT3, MAB21L3, KRT4
Column: kosfa-38-110.nxml--Samples
Caption: Microbiological analysis results of Akcakatik cheese samples are given in **Table 5**  Microbiological analysis results (log cfu/g) of Akcakatik cheese samplesK1K2K3K4K5K6K7AverageD1D2D3D4D5D6D7D8

Paper: PMC5932974
